Paper: PMC11391614
Gene lists read by software from the paper's tables and supplementary files (Rummagene). Names were converted to human gene symbols, whatever the organism studied; row order is not kept.

Column: skae235.nxml-Table_3-Genes
Genes (7): FAS, MMP12, SCD, GAPDH, SREBF1, CD36, PNPLA2
